Source: Rummagene, which extracts columns of genes from supplementary tables. Genes are given as human symbols even where the study used another organism, and not in the table's order.

Genes (203): CACNA1E, ANKRD22, TPPP2, SGIP1, AKR1C1, TMEM119, DLX6, ZMYND15, ABCG2, TMT1B, LILRA5, LIMK2, H2AC14, FLNC, ESCO2, SERPINB2, MMP9, FCGR1A, F5, CCNA1, PLPP2, CCDC102B, FOLR3, GYG1, TNFAIP6, SIPA1L2, PID1, CA4, KLHL2, PGD, SMPDL3A, CLEC4D, GPR42, ZNF683, OR2G6, DDC, DYSF, FIGLA, H2AJ, GPR141, CACNA2D3, MYBPC3, TLR5, CASP5, PCOLCE2, TPRX1, CEACAM6, PTPN20, LIN7A, C1QC, PSG9, ZDHHC19, LUZP4, NSUN7, SYNGR3, PNPLA1, OR2AE1, H4C4, GABRG1, SMYD1, CXCR6, PANK1, SLC22A4, STXBP2, ADM, ACSL1, MCTP2, H2AC18, TDRD9, LRRIQ4, ATP6V1C2, RAB20, OC90, FAM20A, ACOX2, AR, SIGLEC9, GPNMB, GPR68, MKNK1, PDGFC, KCNJ2, TMEM88, MBOAT2, WNT5B, IRAK3, ROPN1L, INSL3, H2AC20, BCL6, HMGB4, OPLAH, CAMP, H2AC19, SLC22A8, HP, CYP1B1, PROK2, TLR2, SNTG2, DEFA1, FCGR2C, ELANE, AP3B2, TECPR2, PSG7, SSX7, OR52E4, VNN1, USP29, BAMBI, CST7, MMP8, OLFM4, RGL4, ZNF438, NAMPT, GK, OTOP2, RNASE2, CLEC5A, GABRE, OSM, FOXD3, IFITM3, SERPINB10, CD274, GPR84, DEFA1B, ARSF, SEMA5A, TAGLN3, COL17A1, ST3GAL4, CEACAM1, ADGRE2, FHL5, CEACAM3, PLA2G7, RFX2, PYGL, RETN, IL18R1, PGS1, TFDP3, PLB1, ANKRD34B, WDR31, DSC2, SLC11A1, SERPINB1, ALPL, GAGE12B, GZMK, OR6C1, FCER1A, C1QB, OMG, SLC2A14, NECAB1, BPI, NEK5, HK3, PCDHB7, NLRC4, BST1, ITGA2B, H2AC21, SLPI, B4GALT5, KCNE1, GALNT14, MT1M, CRMP1, WNT8B, SLC1A3, CEACAM8, CD177, ODAM, RNASE3, PKD1L2, PLSCR1, HABP2, LRG1, SOCS3, SRPK3, LCN2, DEFB130A, PFKFB2, FFAR3, TIPE3, S100A12, KLHL10, BMX, RAD51C, NTN3, PGLYRP1, ARG1, MYL9, HLA-DRB5, ANXA3, IL1R1, H3C4
Column: 12887_2023_3896_MOESM4_ESM.xlsx-DEGs-Tag
Caption: All data obtained in this paper are contained in the figures and tables (Figs. **1**)  Additional file 4: Table S1. The results of all the statistical tests. DEGs are the genes with p-values < 0.05 and |log2 FC| ≥ 2 between KD and HC. GENES_IN_MODULES presents the modular distribution of genes according to the clustering of the WGCNA analysis. ENRICHED_GO_OF_HUB_MODULE and ENRICHED_PATHWAYS_OF_HUB_MODULE are the results of the enrichment analysis of genes in hub module using “clusterprofiler” R package. CIBERSORTx presents the proportions of immune cells in KD and HC, and the p-values between them

Genes (65): OPLAH, ADGRE2, MCTP2, SLC22A4, LIMK2, CEACAM1, ALPL, LRG1, HK3, DYSF, F5, IRAK3, ZNF438, B4GALT5, NLRC4, ACSL1, KLHL2, NSUN7, BCL6, H2AC19, LIN7A, STXBP2, PROK2, GPR84, GALNT14, PGD, RAB20, BST1, CACNA1E, PYGL, ROPN1L, PGS1, ST3GAL4, CA4, MBOAT2, ZDHHC19, GYG1, SIPA1L2, FCGR1A, ADM, CASP5, TLR5, SERPINB1, SLC2A14, H2AJ, S100A12, KCNJ2, SIGLEC9, OSM, CST7, NTN3, ANXA3, TMEM88, SOCS3, NAMPT, IL18R1, RGL4, H2AC20, PLPP2, PDGFC, GK, TDRD9, HP, LILRA5, MMP9
Column: 12887_2023_3896_MOESM4_ESM.xlsx-GENES_IN_MODULES-Gene

Genes (7): HK3, SOCS3, ANXA3, OSM, FCGR1A, MCEMP1, MMP9
Column: 12887_2023_Article_3896.nxml--Rank
Caption: LASSO regression analysis. The PPI network of genes acquired from WGCNA was established, with **3**  The specific information of the selected hub genes between KDs and HCs in the training set. Coefficient is the result of genes obtained from LASSO regression analysisACSL1ADMALPLB4GALT5BCL6DYSFLOC440731PYGLTLR5

Genes (8): DYSF, ALPL, PYGL, ACSL1, B4GALT5, BCL6, TLR5, ADM
Column: 12887_2023_Article_3896.nxml--Gene

Paper: PMC9951419
